Gene lists read by software from the paper's tables and supplementary files (Rummagene). Names were converted to human gene symbols, whatever the organism studied; row order is not kept.

Genes (5): FUT4, NCAM1, THY1, CD2, CD7
Column: IJHOSCR-14-274.nxml--Unnamed_1

Paper: PMC7876425
